Paper: PMC3981821
Source: Rummagene, which extracts columns of genes from supplementary tables. Genes are given as human symbols even where the study used another organism, and not in the table's order.

Column: pone.0094460.s006.xlsx-Sheet1-Table_S3_Expression_array_data_of_the_genes_encoding_enzymes_in_the_metabolomics_profiling
Caption: a corresponding reaction appearing in the metabolomics profiling were selected for following pathway analyses (**Table S3**)  Expression array data of genes encoding enzymes in metabolomics profiling.(XLSX)  Click here for additional data file
Genes (113): ACACA, ACAT1, ACLY, ACO2, ACSL3, ACSL4, ACTB, AGPAT1, AGPAT2, ALDOA, ALDOB, ALDOC, APOB, ARG1, ASL, ASNS, ASPA, ASS1, CAD, CPS1, CS, DGAT1, DGAT2, DHCR24, DHCR7, DLAT, DLD, EBP, ELOVL1, ELOVL2, ELOVL3, ELOVL4, ELOVL5, ELOVL6, ELOVL7, ENO1, FASN, FBP1, FH, G6PC1, G6PC2, G6PC3, G6PD, GAD1, GAD2, GCK, GLS2, GLUD1, GLUD2, GLUL, GOT2, GPAM, GPI, GPT, GPT2, HMGCR, HMGCS1, IDH3A, IDH3B, IDH3G, LDHA, LIPA, LIPC, LSS, MDH1, MDH2, ME1, MTHFD2, MTTP, MVK, OGDH, OTC, PAH, PCK2, PDHA1, PDHB, PFKL, PGAM1, PGAM2, PGD, PGK1, PGM1, PGM2, PHGDH, PKLR, PLPP1, PLPP3, PNPLA2, PNPLA3, PNPLA4, PNPLA8, PPAT, PRPS1, PRPS1L1, PRPS2, PSAT1, PSPH, RPIA, SC5D, SCD, SDHA, SDHB, SHMT1, SHMT2, SOAT1, SOAT2, SQLE, SUCLG1, SUCLG2, TALDO1, TKT, TPI1, TUBB2A

Column: pone.0094460.s007.xlsx-Sheet1-Table_S4_Expression_of_genes_encoding_an_amino_acid_transporter_1
Caption: showed that some genes encoding amino acid transport were up-regulated also in HPI cells (**Table S4**)  Expression of genes coding an amino acid transporter.(XLSX)  Click here for additional data file
Genes (22): SLC17A6, SLC17A7, SLC17A8, SLC1A1, SLC1A2, SLC1A3, SLC1A4, SLC1A5, SLC1A6, SLC1A7, SLC3A2, SLC7A1, SLC7A10, SLC7A11, SLC7A13, SLC7A2, SLC7A3, SLC7A5, SLC7A6, SLC7A7, SLC7A8, SLC7A9

Column: pone.0094460.s007.xlsx-Sheet1-Unnamed_1
Genes (16): GIT2, LAT2, SLC17A6, SLC17A7, SLC17A8, SLC1A1, SLC1A2, SLC1A3, SLC1A4, SLC1A5, SLC1A6, SLC1A7, SLC7A11, SLC7A13, SLC7A3, SLC7A6
